Paper: PMC8115313
Source: Rummagene, which extracts columns of genes from supplementary tables. Genes are given as human symbols even where the study used another organism, and not in the table's order.

Column: 41386_2020_861_MOESM1_ESM.docx-5-Unnamed_0
Caption: the supplemental section. The demographic and clinical characteristics of subjects are shown in Table **S1**  Supplemental materials
Genes (13): ASAP2, CHP1, CHST7, CISD3, CYB561D1, FUT9, HEMK2, LZIC, PDE7B, SEL1L3, SGCD, TRPM3, WNT7B

Column: 41386_2020_861_MOESM1_ESM.docx-6-Unnamed_0
Caption: the supplemental section. The demographic and clinical characteristics of subjects are shown in Table **S1**  Supplemental materials
Genes (20): C5AR1, CCDC9, CX3CL1, EIF3F, ELK1, FAM114A1, FOXO3, GDE1, HBEGF, IRF1, KLHL36, KRABD2, LEMD2, MAP2K3, NFAM1, NRBP2, RALY, RPS6KA2, TMEM98, TOR4A

Column: 41386_2020_861_MOESM1_ESM.docx-7-Unnamed_0
Caption: the supplemental section. The demographic and clinical characteristics of subjects are shown in Table **S1**  Supplemental materials
Genes (56): AKIRIN1, BAZ2A, BHLHE41, BMF, BMP8B, CD59, CD68, CDK19, CDKN1C, CHD2, CSF3R, DISC1, DUSP16, ECHDC3, EIF3F, ELK1, EMILIN2, FNBP1, GALNT15, GTPBP1, H2AJ, IL17RA, IRF2, JPT2, KRABD2, MTSS1, N4BP2L1, OTUD7B, PHLDB1, PLAAT3, PTPRC, RALY, RASSF2, RCAN1, RGS16, RNASET2, SH3PXD2B, SHMT1, SHROOM4, SIGLEC9, SLCO1A2, SMAD9, SMOC1, SNIP1, SOX8, SPATA13, STAT5A, TAB2, TCF12, TIFA, TMEM187, TNFRSF10B, TRIM62, WASF2, ZBED3, ZNF570

Column: 41386_2020_861_MOESM1_ESM.docx-15-Gene_symbol
Caption: the supplemental section. The demographic and clinical characteristics of subjects are shown in Table **S1**  Supplemental materials
Genes (10): CACNA1A, CAMK2B, CREBBP, GRIN3A, LEF1, LIMK1, MAP3K2, NOTCH1, PPP3CA, WNT5A
